Source: Rummagene, which extracts columns of genes from supplementary tables. Genes are given as human symbols even where the study used another organism, and not in the table's order.

Genes (5): GFAP SLC1A3 FGFR3 FABP7 SLC1A2
Column: 12264_2024_Article_1258.nxml-Table_1-Promoter

Paper: PMC11748647
